Paper: PMC3441577
Source: Rummagene, which extracts columns of genes from supplementary tables. Genes are given as human symbols even where the study used another organism, and not in the table's order.

Column: pone.0045200.pdf-1-Gene_symbol
Genes (14): ADGRG1 CCR4 CD40LG CX3CR1 CXCL16 EGR1 IFNGR2 IL13RA1 KLF4 OAS1 P2RY13 PPBP TNFRSF9 VCAM1

Column: pone.0045200.s001.xls-S1-Unnamed_1
Caption: 1. The differentially expressed IDs and their according fold changes were listed in Supplementary **Table S1**  Differently expressed transcript identifiers in each paired comparisons. (XLS)  Click here for additional data file
Genes (107): ADGRE2 ADGRG1 ALDH2 APP AREG ASPM ATP6V0A1 BACH2 CCNA2 CCNE2 CCR4 CD160 CD302 CD38 CD4 CD40LG CD68 CD86 CDCA7 CEP78 CHI3L2 CX3CR1 CXCL16 DHRS3 DTL DYNLL1 DZIP3 EGR1 ENTPD1 EPHA4 ESCO2 EZH2 F13A1 FCER1G GCNT4 GPR15 H1-5 H2AC14 H3C2 HIPK2 IER3 IFI27 IFI30 IFI44L IFNGR2 IL13RA1 IRAK3 IRF8 ITGA5 KIF11 KLF4 KLRF1 KNL1 KYNU LGMN MAL MCOLN2 MEF2C MID2 MKI67 MS4A1 NCF2 NRCAM NUSAP1 OAS1 OAS2 OCLN P2RY13 PCLAF PLAG1 PLBD1 PLK3 PLXDC2 PPBP PRKAR2B RAB31 RAB3GAP1 RCAN3 RGS18 RRAGD RSAD2 S100A12 S100B SCML1 SEC14L2 SESN3 SETD7 SH2D1B SKIL SLAMF7 SLC11A1 SLC7A5 SLC7A7 SNX9 SPARC SPATS2L TIGIT TIMP1 TMEM176A TNFRSF9 TPX2 TYMS USP18 VCAM1 VCAN VSIG1 WEE1
